Gene lists read by software from the paper's tables and supplementary files (Rummagene). Names were converted to human gene symbols, whatever the organism studied; row order is not kept.

Genes (5): IL18, IL6, IL17A, IL10, IL33
Column: biomedicines-12-02771.nxml-Table_1-Cytokines

Paper: PMC11673925
